Paper: PMC8791572 (part 1 of 2)
Source: Rummagene, which extracts columns of genes from supplementary tables. Genes are given as human symbols even where the study used another organism, and not in the table's order.

Column: advancesADV2021005300-suppl3.xlsx-ASR1_H3K27ace_ONLY-NB4_EV-AsR1_H3K27_ACETYLATION_ONLY
Caption: Click here for additional data file
Genes (1583): SREK1, RAD50, ERBIN, NDUFA3, TCTN3, IRAG1, FAM135A, TOB2, STAMBPL1, BLOC1S3, MAP2K2, QKI, GANC, SPATA25, HIBADH, PUM3, ASL, CMTM3, USP39, DEPDC5, PRRT4, MFN2, MAGOHB, PDLIM7, FAABTP, DMXL1, MARCO, NSDHL, EIF2AK1, ZNF24, VEZF1, COTL1, PABPN1, GPR55, DRC4, RRP36, KIF14, ADPGK, NSFL1C, ABCC10, FOS, RFX7, ZBTB17, AHCTF1, MSH2, PSMD5, AMER1, CDC5L, PNKP, C1orf122, PIP5K1A, SAMD10, FDFT1, USPL1, CIAPIN1, RNF44, E2F5, CHD8, DNAJB9, RABGAP1L, HECTD4, BOLA3, ABHD14B, HACL1, HENMT1, EED, P3H3, SRSF11, ZNF573, SAFB, VAMP1, YTHDF2, UROC1, LTA4H, MAD2L2, OGFRL1, FOXN2, ZNF710, DUSP1, MCM3AP, TREM1, PAM, FRS3, USP51, DNMT3B, NAP1L1, BPNT2, TAGAP, ARVCF, TOR1AIP2, SLC35A4, SLC11A2, LIMS1, CASP2, C15orf62, NUDT22, DUSP11, LRRC8A, SOX6, MRTO4, GLE1, RUMY2, AKR7A2, UBE2M, MAIP1, REV3L, HERC1, KIF18B, KHDRBS1, S100A11, HMMR, IFIT3, TYW2, MYO18A, FLYWCH1, SYNCRIP, SLCO2A1, IMPACT, CFL1, CCDC88A, TMEM165, SLC43A3, CREBL2, UBR4, KEAP1, GET1, ATP5PO, RSBN1, CHORDC1, U2AF1, PRUNE2, TMEM138, SPRING1, ASNS, VDAC1, TAF10, FUT7, RBM12B, LASP1, UBXN2B, TSTD2, SIRT1, SIRAL2, SRSF10, DDT, RAD51C, MEIS2, NFIA, AIMP2, HASPIN, DDX18, UTP4, MTCH2, RGS18, CEP43, HMBS, SFPQ, CPXM1, TMEM109, CHRNB1, ARL6IP4, APOBEC3D, SRRM5, ACTN4, SDCBP, SLC35A5, DIS3, NT5DC3, UPF1, APLF, TMED2, EFNA3, NAPG, NEURL2, ACO2, TZMP1, MTF2, TRAPPC13, SLC38A1, TBP, LRCH3, MRPL45, ACTN1, ERVK3-1, SAP30L, ATP2A2, DHX29, CCNJ, PDHA1, NAIF1, HNRNPA1, SUCLA2, TMPRSS11D, BCL2, RABGGTB, TGFBRAP1, ANKS1A, DAPP1, PARP6, MGA, SRP68, ZNF384, DRAXIN, ERO1A, PCYT1A, ZER1, KDM5B, CNPY3, TEC, ANTXR2, PYGO2, MXD3, MAN2C1, FCHO2, IRF2, EEF1G, C2orf92, POLE, ARHGEF7, COMT, TRIM28, DGKG, LSM3, CCAR1, DLST, ELP4, SLX4, CSNK1G1, GNL3, PILRB, PELO, CASP10, IST1, TRAP1, PHKG2, CEP83, IGFBP4, SAPCD2, ERGIC1, CPNE2, CLASP2, IKZF1, MED13L, BCLAF1, HOXC10, HSPD1, C12orf57, CGGBP1, ETV3, PARP2, RPAP2, BRWD1, SPAG5, HTR4, SLC20A1, IQSEC1, PNP, SLC9D1, SETD6, CDC50A, NUMB, BEST1, SNX3, COX7A2L, EEF1AKMT2, MYL12A, SFXN2, NDUFS5, TBC1D2, KRTCAP2, ANKRD27, NFE2L2, BCS1L, TMEM134, GLT1D1, PHTF2, TSPOAP1, PGAM5, COQ5, INTS10, NOP10, KIFC3, EVL, AGAP3, SUSD6, KTN1, C2orf69, C9orf72, ELMO1, IL1RN, INSIG2, NUP160, CSE1L, GOLGA4, ISCU, DSP, MYH9, FNDC3A, CCL5, PHF6, USP49, PET100, TLK1, DENR, COLEC11, PPCS, KDM4A, SCYL2, G3BP2, C1orf216, OGG1, DHDDS, MKRN1, ZDHHC24, AKAP9, LRPAP1, SETD1A, RPL41, TMEM208, WDFY2, CHI3L1, TMX4, HSPBAP1, UBE2R2, NUBP2, TMBIM6, TBC1D1, SNX14, TOP2B, GINM1, CORO1A, NUP50, LAT2, ATP5PD, WDR49, CMTR1, DISC1, GTF2H5, MIGA1, SLC25A28, FBXO7, RAB27A, TXN2, EIF2AK2, PATZ1, NUCB2, NFKBIZ, GNB4, ELL3, DLG4, BAD, ITPR2, PDE3B, CNOT9, PPP1R7, ING3, SYTL1, ZNF441, CLCA2, TRABD, LAX1, RNF6, MTMR2, SLC30A7, POLR2F, POC1B, NUP107, NECTIN2, TIMM9, CHD1L, TIMM17B, FGFR1OP2, SUPT7L, ANAPC16, DHX32, SBF2, ANO10, FAHD2B, SET, MFF, ZBTB4, PNPLA4, PAIP2, TRIM73, NUFIP1, ETFA, B2M, SDE2, TOR4A, ITGB3BP, TXN, GRPEL2, STARD10, PRH1, SOX12, NPRL2, C11orf21, RNF139, PACC1, ELF2, TUBGCP4, FBXO41, SH3BP2, SDCBP2, FHL3, MRPL20, ZNF22, MIEF1, SLC39A8, TMEM43, KCNB1, C5orf24, CMC1, LMNB2, SH3BGR, RAPGEF2, LMF2, RECQL4, GGA1, PPP2R5D, UNC79, PSME2, PRR5L, VAMP5, NLN, RPS6KA5, RASSF8, CACUL1, MCCC1, SLC25A53, LANCL1, FGGY, SLC68A1, SOS2, YIPF2, INPP5F, EPHA1, BICD2, GLYCTK, ZNF20, TAF7, PRTN3, SYNRG, TUBB4B, UBL7, GSK3B, EPC2, THRAP3, NDRG3, TSGA13, NEMP1, DET1, ZNF341, ADIPOR2, H2AB3, FANCA, ZNF672, CHID1, RAD52, PDE4B, CKAP2L, MTF1, GDF11, PTGES2, GEMIN5, RBM43, PTPRJ, LIAT1, TRAF1, CYBC1, SLC39A4, RNF19A, IDE, SF3B3, CIAO1, UFM1, WTAP, POGLUT1, CPSF3, ATAD3A, RPL24, CPSF7, SNRPB2, SUPT20H, CISH, TRIP12, SRPRA, FAM199X, TMPO, OLIG2, DOLPP1, PDLIM2, SGIP1, POLK, NONO, GRAMD1A, ST20-MTHFS, KIAA0513, AUNIP, RPL14, HLX, HERC4, ACOT8, TXNRD1, SLC25A51, COQ8A, GPN1, EIF2S1, THRA, PLOD3, TUSC2, RPS6KB1, ATG5, ZNF18, CLPX, ETFRF1, MTRES1, ZC3HAV1, MAPRE2, USP16, SRI, RUFY3, NUDT2, FADS2, COPS6, PTPN2, EBAG9, MGAT1, TAF8, PEX6, POLR3K, DPY19L1, SAAL1, ADPRS, ADO, PABPC1, CPSF6, INTS4, ZNF141, ARAP1, TRIM37, SMIM29, PFKL, VKORC1, CALU, ESRRA, CBLL1, TRA2B, IDNK, FBXO30, C2CD2L, ME1, TGIF2, NTHL1, FXR2, KRT8, MRPL52, UQCRQ, ZNF614, TUBGCP6, ADCK2, FAM149B1, MAP7D1, MYO16, LRRC51, ENTPD5, NAA35, BSDC1, SLC29A2, CCDC82, INSIG1, KNOP1, COPZ1, CCDC86, RPRD1B, C11orf52, RBMS2, FIBP, GSTO2, YPEL2, CYP2R1, CEP120, GCA, CSPP1, FGF7, LTAP1, AIP, RPL36, B4GALT3, STX2, TUBGCP3, SIGLEC6, HAUS8, ERI3, PPIH, UBN2, GFM2, CD37, PRKCZ, YIPF6, POLA2, PSENEN, DNAJC14, WASHC2A, ITGB1, EDEM2, CDCA7L, NIBAN3, AKIRIN1, HSD17B12, CS, ZNF473, SCMH1, RRP9, CLASRP, NUSAP1, TIA1, ERCC5, CEBPZ, CCDC159, ZNF451, PCSK7, TFAP2A, UBE2Q2, TRIM25, MRFAP1, CEP164, USP12, WDR20, RPL36A, ZBTB3, CUL7, DXO, ERLIN2, ACSF2, STYXL1, DHFR, PIGO, KANSL1, GIT1, LRRC20, TMEM97, FNDC3B, ARL5A, DAZAP2, ZBED8, PBX2, SLC1A5, OSBPL5, MRPS22, ZNF706, PRDX3, ORAI3, SIRT6, SLAIN2, HES6, ZGLP1, ELOVL5, FIS1, RBM4B, PSTPIP1, MALSU1, NSUN5, ZNF410, VPS72, SRCAP, HIC2, SLC33A2, SLC39A11, MSTO1, FMC1-LUC7L2, PPFIA3, CDC6, UCHL3, LYAR, CDK14, SNAP47, TMEM11, UEVLD, RPL22L1, GLUD1, CBX5, FAM110A, RETN, SKP2, HAX1, RAD51, HAGH, SRFBP1, BEND3, PRMT2, DGKE, NOL12, SNX29, PCYT2, SP3, BLMH, MAP3K7, TLCD4, ANKRD36C, DCTN6, SOAT1, RMND1, CDADC1, TMEM41B, UNC119, EIF4G3, DTX3L, INAVA, LYPD8, SHPRH, CCDC138, INHBE, PTGES3L-AARSD1, GOLT1B, CCDC24, RALY, OTUD4, EHBP1L1, SPATA24, JUND, LAMTOR1, POLR2B, SPIN1, DOK3, COP1, XPO7, GOLGA2, GCNT2, PRR14L, ACBD6, NDUFV3, TNFAIP8, HNRNPA2B1, ZNF649, GALNT6, GCC2, TNFSF13B, SHLD1, MRPS34, GTF2A1, CYP4V2, HES1, INTS6L, TNPO2, MRPS35, PDIA4, RRAGA, STRIP2, TAFAZZIN, MYL6, LYST, CLK1, MPHOSPH8, CDC37, LSM5, ADISSP, PHF19, ZFC3H1, STOML2, XRCC1, MRFAP1L1, RFESD, CARMIL1, ATP8B1, MOAP1, BAG1, HAUS1, OSBPL9, CASP7, TEX22, SNRPF, ACTA2, SUB1, VHL, POLR1C, DIDO1, TTC21B, RNPC3, UBALD1, SLC35B1, SHMT1, DPP8, DDX6, TP53, CACTIN, RBM18, ARID5A, ANKRA2, PCBP2, SARAF, MICB, SIGIRR, CDKL3, WIPI2, MCCC2, RPL26L1, FBXW2, SDHC, PTAR1, CENPE, DICER1, IRF5, ZEB2, KCTD7, RHOA, PSMD6, DCAF17, PSMD9, ZNF175, P2RY2, GOLPH3L, RNF38, PARVG, SNAPC2, RAB18, PLAA, OST4, ATOSA, ACRBP, ANKRD36, CLPTM1, PPP2R5E, COG1, ALG2, SEM1, ANAPC7, EIF4EBP1, YWHAB, CCNB2, ACSL3, GYPC, COX17, PTS, PGM2, NARS2, LCLAT1, ORC2, PSMA2, CD74, DDX17, WDR55, RNF114, SSR4, TRIP6, PALS1, GLIPR1, ARHGAP25, ELK1, RCC2, SLC11A1, WBP1L, SBF1, PAQR3, IL1RAP, NFYA, SOX18, DLX1, PRKN, SLC25A38, TMED7, MED4, TAB2, SNX17, VTI1A, SMG1, ERAP1, PLAG1, CWF19L1, USP24, ANKRD11, GATD3, KPNB1, RNF185, EPHX1, CD55, UHRF1, PI4K2B, ZNF808, SF3B6, MBLAC1, RBM23, ARHGAP1, NUP93, HHEX, LILRA2, C1GALT1, ACY1, ZUP1, LIG4, ARL5B, TAPBPL, ANXA2R, PIP4P1, PTPRCAP, TMIGD3, PGAP1, IFITM2, TMEM267, NKTR, MRPS17, RNF125, NAALADL2, E2F3, PTCH2, HEXIM1, PIGC, LIX1L, IL22RA2, PTPN6, SLCO4C1, RRP12, DDX5, TRIM22, FDX2, IFRD2, GGCX, ZNF638, PIK3R2, CORO6, RCAN3, CDK5RAP1, CCDC169, ALDH18A1, PIGQ, MSH6, DCTN4, SVBP, PHKA2, SETX, TSC22D1, SUMO2, HYCC1, COX19, FAM133B, PIGP, RBMXL1, TAFA2, UBAP2, DEK, IK, PARD3, MEAK7, TMEM68, RBM27, PTPN4, DUSP16, RBAK, CTBP2, CCDC71, TMEM50A, TIMM8B, NABP1, MRPL30, ATP2A3, ANKRD37, CCDC90B, NAA20, SEC24A, IFT25, G2E3, CYTH4, BRD8, TMEM260, ZNF250, KMT2E, ZNF630, TAF15, CD300LB, PELI1, CHLSN, SPRTN, P3H4, TBC1D9B, ZKSCAN4, SMPD2, CDK2AP2, RAB29, NLRX1, TRPM2, B9D2, TERF2IP, MAGEF1, FABP5, SPRY4, PROCA1, TOE1, PRCP, TMEM9, COPE, B4GALT7, CDNF, PRKD3, TGOLN2, DNAJB12, DCLRE1A, AP1B1, MPZL3, WDHD1, YWHAZ, CDYL, SPCS1, CHEK2, USP53, UBE2N, PLB1, PLD1, ODC1, ARPC5, FH, VCPKMT, ZBTB41, CELF2, NDUFA7, DVL1, PDE12, YIPF4, NHP2, CD53, CCNL2, HNRNPH3, RABGEF1, FKBP14, TSC22D4, ZSWIM9, PPP6R2, FAM156A, TRAM1, GTF3C1, ATP5MC3, BACH1, FAM114A2, UBC, OPLAH, COQ8B, OSBPL2, TRIM24, KIF2C, ANKLE1, POLR2I, SLC25A17, SEPTIN6, UQCR10, SLC35E1, ZRANB3, RXRA, CRIPT, BAK1, LAP3, SMARCE1, MTX1, FLYWCH2, RBL1, MRPL21, YEATS4, CSDE1, RAB22A, MPV17, YKT6, ZNF799, WDR4, BZW2, OTUD5, RPN1, PLP2, PITHD1, CLN3, UBE2E2, MFNG, PHACTR4, NME1, BBLN, RBM47, SLC39A9, P2RY8, EFTUD2, MIS12, NETO2, MDH2, ABHD3, RIC8B, CLDN12, GDI2, BARD1, RCCD1, QTGAL, HOMER1, NCKAP5L, HLTF, PDXP, IFT20, ALG5, ZNF302, SNAPC1, PANK3, WDR43, SPATA13, ZNRD2, TAOK2, CHERP, ATP11A, PHF12, NEDD1, DOCK5, HAL, CTC1, JARID2, RSRP1, GMEB2, TRIM4, VMA21, SLC30A1, TLCD3B, RETREG2, TRIM8, ADNP2, SNRNP35, ECT2, CCZ1B, FBXL14, SLC61A1, ZNF33A, TEX14, SENP2, FOXK2, RPL31, PSMG3, KIAA0825, URB2, GBA1, DCLRE1B, HIF1AN, CARD19, MAP2K3, WDR18, PDSS2, GPR61, TMEM203, MICOS10, AASDH, B3GAT3, CHM, ZNF865, EGR1, CSTPP1, ZNF771, EXOSC10, ESYT2, TRMO, ANKRD39, MAPK10, JMJD8, UBA1, METTL18, RGP1, SNRNP48, PER1, WNT10B, MAP4, USP48, SDCCAG8, ERMP1, CXorf58, SDHAF1, TIMP2, SIRPA, WDSUB1, BIN2, NUP153, HYAL2, CXCR2, IP6K1, USP4, BNIP3, ATP9B, SLC15A3, SURF4, EYS, TCP1, SHB, FBXL15, BUB3, S100PBP, DNM2, TMTC3, SMIM35, STRADB, GTF3C3, HNRNPC, SIRT5, ATP1A2, CD47, ST3GAL6, LMAN2, NCK2, EIF5B, SMAD2, NEO1, EXTL3, PA2G4, DCUN1D4, TPRN, WDR44, BCAT1, ATAD2B, FASTKD4, RXRB, ALPK1, CAAP1, WDR36, SAP30, RUVBL2, FHIP2B, DCP2, CCR2, ZNF337, CLTA, FBXO31, PTBP3, DCUN1D1, SFT2D2, CWC25, CCT7, WDR90, ITFG2, MAP4K3, NUP188, CCDC28A, PRKACA, SLC35E2B, TOMM40, WDR26, CSTF3, TBCD, CLEC12A, ADORA2A, ZDHHC17, COL15A1, APEX2, MKRN2OS, WASL, PTCD1, STC2, MOB1B, CCDC137, URGCP, TMEM35B, ARL2, SYS1, KLC4, CNP, RRP7A, PLAU, TBXA2R, SC5D, TCF12, SRP54, HP1BP3, PDPR, ARMC7, ASXL2, IL17RA, NPTN, ZNF74, AGGF1, RB1CC1, ZNF561, TSLIG3A, MTUS1, SLC25A37, ACBD3, MAGIX, DCAF8, L3HYPDH, RPL23, NAT10, LSM1, AMBRA1, ACY3, NIP7, MAP3K2, WIPF1, SAR1B, CUL9, GPR108, DOC2A, ELOVL3, PRKCSH, TOR1A, DPM1, OPN3, SP1, PRKCI, FAM120A, SCAPER, UGCG, ZNF680, ITGA5, SEPTIN2, UBE2B, NANS, ERCC4, RPS15A, UBTD2, MVB12A, HPS1, RICTOR, CCDC43, INTS7, TMEM179B, DNAJC30, RNF103, ADNP, POLI, VIRMA, RELT, ITSN1, ZNF786, RIMOC1, METTL6, NRARP, PDAP1, TNFAIP2, CLCN5, PGAP4, BRAT1, NDUFAF2, DNAJC16, ZNF486, DLGAP5, NDUFA12, UBAP1, MED23, BMF, ILF3, ZBTB2, ZNF429, SNX13, SKA2, ADAP2, MAD2L1, RPS12, TWSG1, SF3A2, KIF20B, PSME4, MANF, STAT5B, THOC7, CCZ1, MTNAP1, CD300LF, TTBK2, ZNF653, DNA2, ZNF195, PLXNA1, LRIF1, CREG1, GLI4, FXN, CHAF1B, MRPL14, ORMDL3, ARID2, RCOR1, PDS5A, ZNF655, LMNA, PPP2CA, LDHD, PSMC2, PPARG, CHURC1-FNTB, CREB3L2, TRIR, PTK2B, ZNF75A, STK25, ANGEL1, SARS2, APOBEC3B, SLC35B2, MAML1, YBEY, TIRAP, PSMF1, ZNF304, NLE1, GTPBP1, SIK2, SULT1A1, AMD1, SERPINB10, INO80C, NUP62, ACAT1, GNAQ, MASTL, DPH1, FDXACB1, VMP1, DDX10, RFX1, ZNF254, MEF2C, GON4L, ALDH16A1, DHX30, XRCC3, BRF1, LHFPL6, VCP, SBNO1, RNF111, ZBTB47, ZNF281, PAICS, LRRC27, RAB5IF, CAMKK1, ALG11, NEGR1, FAM168A, BLVRB, PRMT3, SHARPIN, LOC400499, RAB1B, ACTR3C, CTNNB1, MIP, PRPF40B, SNF8, LARP7, SURF6, CCNY, CDC42SE2, GNAS, BPTF, PUSL1, DRAM2, CDKN2D, CSNK1E, DPEP2, ARID1A, SH3BGRL, GLRX5, RC3H1, SMYD4, LNP1, ITPRIP, TIMM23B, ZNF432, STRN3, ZCCHC2, FAM117B, BLOC1S6, ZNF569, KIFC1, ZHX1, RBM5, SNRPG, NFATC2IP, AKAP8, DGUOK, DLX4, DUSP2, MPST, RNF121, UCKL1, ZNF146, DPM3, RAE1, MANBAL, PSMG1, OSBPL3, ZNF217, SDHAF3, NRBP1, MKNK2, NDUFB3, HCST, ACVR1B, ZNF160, TRIM33, RAP2B, ZBED8L, KCNN4, TRIM5, WDR76, EXOC6, MIA, CENPB, POR, RPS2, C2orf76, STMN1, IMPDH1, GPS1, ORC3, TPP2, PPFIA4, MROH6, ACTMAP, PALS2, HSPG2, WWP2, ABCE1, AHI1, POLR2E, PPM1K, ZNF891, EIF4EBP3, CAND1, NUP43, GDE1, NME2, ZFYVE16, ARV1, RECQL5, WNK1, AFF4, IBA57, CHRAC1, CASP8AP2, ACP1, ZNF517, TACC3, ZNF566, PDZD8, HINFP, NUDT1, TOR1B, MRPL19, JOSD2, ZKSCAN3, RUNX1, CLOCK, ASAP1, EIF3E, EIF2AK4, SACS, SMARCA4, TOP1, ISOC2, AP3B1, SNX30, B4GAT1, RGS12, CAPZB, MSL1, TXNL1, NDUFS4, MAEA, TNFRSF10A, NEMF, SCML2, COQ10B, ANKS3, GPHN, NIPSNAP3A, SZT2, CAMKK2, SH3TC1, PCNX2, PWWP2A, ANKRD13A, RWDD2A, STAR, ZNF174, MARK4, SKIDA1, NASP, ZNF414, ZC3H15, TUBD1, MRS2, PARD6B, SYK, ZNF292, TXLNA, GAN

Column: advancesADV2021005300-suppl3.xlsx-NB4-H3k27ace_only-NB4_H3K27_ACETYLATION_ONLY
Caption: Click here for additional data file
Genes (1554): WWC2, TRIB2, RHBDD1, EIF2B5, YRDC, TMEM101, RAD51B, RBM15B, TMEM150A, SLC9A3, PAK4, SLC4A8, PLCG1, ZBTB9, FUZ, EIF4ENIF1, TRAPPC5, TYW5, PPOX, ZSCAN29, NRDC, A1BG, ZNF732, CLTB, SERTAD1, ZNF232, TIFA, C11orf91, CCM2, ZFAND6, ARF3, CTCF, EIF2S3, DES, CTSW, SYT15B, THAP5, SPC25, BCKDHB, TIMMDC1, WDR82, PTPRS, ADAM10, PACS1, SIGLEC9, PRPF6, FYTTD1, YPEL3, DKC1, BATF3, GORASP1, SAMM50, PFKFB3, PLAGL1, TMEM67, UBE2D4, UBB, ARMCX4, MANBA, NOL4L, MYO1A, GGNBP2, COPG2, ANKRD13D, TSPAN32, DNAJC11, COX16, ICAM1, CHST12, ALG8, TCTN2, L3MBTL3, TERT, CLIP2, PSPC1, EEFSEC, SLC25A42, STIP1, ERCC6, SELENBP1, C17orf67, POM121, CNTN4, DDX49, PSRC1, CCSER2, STRIP1, PLAAT5, PLOD1, RPS28, WASHC2C, H2BC18, SUSD1, ZNF595, ZNF416, TMEM229B, SEPTIN10, TAMALIN, NANOS3, SEPTIN5, MRPL18, RPP38, PLEKHG7, INO80B, RPL37, NFYB, TRIP10, NAB2, NDUFB2, MESP1, TOMM70, VEGFB, GAREM2, PALLD, UBAP2L, SLC31A2, EXD2, ITPR3, TGFBR3L, ZNF784, AK7, RAB11FIP2, METAP1D, CLP1, ACTR1A, DNAJC28, NOP56, CLNS1A, MFSD2A, SERF1B, ZFYVE26, GPR3, MRPL42, FMO5, PHAF1, KDELR1, LTC4S, EXOC8, GTF2IRD2B, GTPBP8, MUC1, HDAC11, SHC3, PITPNA, PCDH12, LRRC24, SLC38A12, TRIB1, GTF3A, SNCG, RNFT2, BSG, SPATS2L, LPAR6, SH3GLB1, ELAC1, STAT3, PASK, TET1, ACBD4, SYMPK, LYPLAL1, SYNPO2, FAM76A, FAM86B2, CD164, THBS3, ZNF234, UXT, ZSCAN32, JMJD6, CYB561D2, PHF10, SLC35E4, PI4KB, BCL7A, LARP4, KYAT1, TOMM20L, TSC2, WDR91, SLC38A10, BCAT2, SETD1B, PARP14, PLCH1, NRSN2, PCYT1B, STARD7, GPLD1, ZFP90, NMNAT2, PEF1, PPM1B, CLTC, FAHD1, FAM184B, PCNX1, ETV2, SLC39A7, ZDHHC12, C2, NKD2, FBXW11, NSD3, MTDH, NIPSNAP2, IL1R1, ARF4, PRKCD, AGFG2, AKT2, R3HDM1, BCL2L2, SYT15, GAS2L1, AP3M1, CDK11A, DDRGK1, N4BP1, TMEM60, PHF1, PARPBP, ZNF268, PRMT1, ME2, OAS2, MAN1B1, SAP30BP, HOOK2, FOXRED1, METTL13, COQ3, RALBP1, MAD2L1BP, NAGPA, SLC43A2, GSTM4, TMCO6, PSPH, ZFP36, KIAA1217, ASPDH, DLL1, GCSAML, GAS7, MEN1, CXXC5, KAT6A, TMEM123, ARL14EPL, IRF7, CDKN1A, C3orf38, ACAD8, USP36, NNT, GEMIN8, IFFO2, NRDE2, NOL6, FLII, MRPL37, PSMD12, SIGMAR1, HS3ST3A1, CSNK1G3, NFIL3, XPO5, CRTC1, TEDC2, WAPL, TNRC6C, TLK2, ZSCAN20, SLC27A3, NBPF9, PALD1, STXBP1, STIM1, GATAD2A, RBFOX2, APOBR, GK5, CNOT8, PARP9, GDF5, FBXO33, DBNL, SLBP, MSH3, EIF3F, MRPL38, TRAPPC2B, YTHDF3, MSRB1, TWIST1, SLC12A4, FOCAD, LMBRD2, IGSF8, KDM4B, DHRS9, GPALPP1, SEC61G, HNRNPUL2, AKAP11, YIPF3, SLC25A4, HINT3, ROPN1L, MAOA, VPS18, EFCAB5, DDX21, MAP3K14, ANKRD9, PPP1R10, PHF11, LRRCC1, RPS6, TGS1, DGKZ, SNX5, ANKRD23, ATG7, RPL8, PRICKLE3, DNMT3A, SHISA5, IL4R, KLHL12, PHF20L1, ZNF316, LIN7B, ARNT, SNX33, SIRT3, SPTY2D1, MDH1, CRACDL, SIL1, FBXO5, DIP2C, ARHGAP5, FAM241A, DOLK, LZTS3, CAPG, TBL2, NAA40, APBB3, SLC2A9, PSD, TULP3, ANKRD33B, MMRN2, ARID4B, AQP11, R3HCC1, DBN1, NLRC3, FBXO16, ARHGEF2, PSME1, TRAPPC3, ANG, HSPB1, APOBEC3G, FRRS1, CD300E, ZC3H4, PCOLCE, UQCC5, KATNIP, ZNF142, JRKL, PTDSS1, SIRPG, UTS2B, NDUFC2-KCTD14, ZNF10, COA6, TAF5L, PITPNM1, CDK5RAP2, LRRC8D, RNF20, NDUFA13, CCDC186, RUSC1, SELENOF, BEGAIN, ATP6AP2, GRIN2D, SCLY, DGAT2L6, SRBD1, KIF20A, C11orf58, TMEM14C, CAPN11, PIKFYVE, SEC61A2, ACAP1, TXNRD2, RFNG, GNA15, MISFA, UACA, BBS12, ZMYND8, NICN1, HNRNPF, MAD1L1, PMFBP1, FUBP1, L3MBTL1, PYCARD, BNIP2, AIG1, REV1, WDR70, LCA5L, TUBB3, PINX1, SREBF1, SNX19, NR2F2, PMM2, KDM2A, AATF, TRIM11, DCAF5, BLTP3B, PQBP1, PACRG, COQ9, ZSCAN5A, FOXP4, ZNF510, STK17B, PREP, EHHADH, ATOSB, UBQLN2, DNMT3L, ANGPTL6, TTC7B, PHC1, TMEM72, CDC42BPG, ZC3H11A, CHCHD4, SLC66A1, KCNH2, CELSR1, ARMH3, SLC12A9, CHCHD7, ZFP36L1, AUTS2, TPRG1L, AHRR, ITGA6, IL10RA, UNK, AEBP1, FEM1B, AVEN, CLEC4E, DENND5B, NBPF1, THAP12, HAVCR2, BAIAP2, AURKA, MRTFA, PRCC, CYB5A, SPRYD4, NDE1, SRSF3, PAXBP1, DDX47, CNNM4, KCTD5, PRMT7, NUCB1, SEL1L, COMMD2, MT2A, MORC3, ZNF774, MRRF, HBEGF, OSTF1, CEP131, PHETA2, ZBTB7A, PREX1, AHR, NCSTN, SLC9B2, PGAM1, CCNA1, ADGRE3, TMEM272, C1orf56, MRPL2, SRGAP2C, ZNF222, MSRB3, NBPF15, SUV39H2, ZNF329, HLA-E, CD70, ATP5MC1, WWC3, KLF11, CARHSP1, F2RL3, ALKBH6, PPP1R16B, IRGQ, SWI5, ZNF430, NSUN2, TBC1D8, MKRN2, NR1I2, LARGE1, MTERF2, NANOS1, MFAP1, HGSNAT, EML6, RPS5, SVOPL, SLC49A4, PHGDH, ZFAT, WSB2, CEP41, LIPA, CANT1, SLC38A7, TACR2, MITD1, SMCHD1, RPS14, TNF, ATP1B1, MPZ, CHAMP1, CCL3, LTO1, MTO1, MAFF, ATG3, HGD, VAC14, RNF182, APLP2, KCTD21, DHX58, RAB37, MRPS7, DNAL1, ZNF461, SEC61B, CFAP68, TTC32, WASF2, ZSCAN18, NT5DC4, CCDC22, SLC35E3, CEPT1, IRAK1BP1, PIGT, TRIM38, C15orf61, SS18L2, SCAMP4, RTF2, ABCC5, SGO1, PRR12, GRID2IP, PKD2, BTBD6, RPL10A, TRAPPC2L, GDF9, GRWD1, ETS2, TMED1, ZNF488, SMG8, TBC1D23, ITGAV, SPEN, TRIM21, CNPPD1, ZNF438, AIFM1, CP, ASB2, XAGE1A, KIF11, FGFRL1, MATCAP2, TRIM36, SPECC1, AKNAD1, NFIB, SLC15A4, BTBD7, ZMYND12, GSN, CEP350, CCDC91, SLC30A6, FOXJ3, DCP1B, TIMM29, METTL8, SYT12, MFHAS1, PCYOX1L, TRIM9, CFDP1, RPS6KA2, CEP290, ADCY2, DTX2, TMEM128, LRRC58, DYSF, SNRNP27, DDHD2, ERMAP, PFDN5, MAP3K15, SPATC1L, SCCPDH, CEP295, IDH3G, SOCS4, DAP, RCBTB1, C8orf88, D2HGDH, M1AP, TYRO3, ENTPD7, NACA, FSIP1, MAPK1, MS4A7, NEURL4, RNF31, APOO, SLC38A9, LPAR2, USP37, CYREN, HECW2, TGFA, VPS11, EBF4, MBNL1, HEBP2, ECI1, ZSCAN23, SLC25A1, CRAMP1, LYRM2, IRF9, BMS1, ZNF331, TADA2A, TTC13, ZNF230, P2RX4, EXOC7, TOPORS, NCOA4, TRADD, MLC1, ZBTB22, TARS3, TRIM71, METTL3, NOB1, HCLS1, CXCL8, EIF4A3, IFI6, RSF1, FBXW7, NSUN6, DIXDC1, PLIN3, NDUFB9, RRM1, GARS1, PRKAG2, CRACR2B, USP7, CRLS1, NEDD4L, TSKS, P2RX6, RIOX2, PYCR2, MSL2, CRYZL1, HEMK1, LETM2, MS4A14, SCRN2, RPS26, CCDC68, KMT2D, SERAC1, H1-0, H3-3A, ATPAF1, ZNF394, SPEG, CYB561A3, SLF1, PKN2, WHR1, BBS7, BUD23, C11orf96, ACAP3, SLC12A2, PRRC2A, LSM8, PLXNB2, EXOSC2, PIGH, METAP2, EOLA2, CFAP410, PLCXD1, EEIG1, FAM89B, SLC25A25, COA1, PNO1, MEI1, CA2, FZD6, TTC1, LRRC57, FAM90A1, SOCS3, GUSB, ANXA5, NLRP12, PSEN2, NHLRC3, CSGALNACT2, CRLF2, JDP2, FBXL19, TKT, CRYBG3, TBX1, ASCC2, PAXIP1, AGMAT, NKIRAS2, HRH4, BTD, KARS1, RHEBL1, PLEKHM1, UBAC1, CTNNA1, NFIX, REST, MMS19, NFE2L1, PDXK, RASSF1, HAPLN4, FAM86B1, EHD4, CHMP5, EXTL2, FAS, DYRK3, CKB, NUB1, SPECC1L, KRT7, ZNF367, PIK3R4, DBF4B, MFAP3, MARK2, KCNMB3, FASTKD1, ZSCAN12, PLXNC1, SCAI, DST, ERCC6L2, MYBL1, PNMT, PLEKHG5, PPP1R12A, UFC1, RHBDF2, MKNK1, SUZ12, SLC37A4, SLC16A10, ADGRG3, LEPROTL1, CEP162, FBXO9, HSD17B4, MED8, EPHB2, OASL, HMGN5, PECAM1, FBXO22, ST3GAL4, IGSF3, C11orf24, MRPL48, ANKRD10, METTL5, FBXO4, VAPA, CALM3, PAFAH1B2, ZNF585B, HDC, RPS27, CHPT1, CEP128, CABLES2, JMJD4, TGFB1I1, FBN2, REEP3, TEDC1, CD163L1, CLBA1, LAIR1, ATP6V0A1, UHMK1, GART, SINHCAF, CCND2, ARL1, SUN1, TRAPPC6A, MERTK, GAA, ZDHHC8, KIF27, MRPS30, LOXL3, CAPN3, COPS4, NLRP1, SEPSECS, NEIL3, SLC25A3, XAB2, RAB42, CLASP1, HTR7, TIGD7, DENND11, ATXN1L, RPLP1, EOLA1, MOK, DNASE1L1, PKD1, ANPEP, ZNF408, CCRL2, ZBTB42, BTN2A1, SH3YL1, TSPAN3, SPATA20, RHOC, IFIH1, ABI3, SMN2, CAPN2, CYB5B, ADAM22, ZACN, OXSM, GJC1, RNF144A, CTHRC1, SHANK2, MARCHF6, CSTF1, URGCP-MRPS24, TMEM33, TRANK1, CENPT, GPBP1L1, CABCOCO1, IL32, CDV3, PDHB, LRRC23, RSAD2, ZNF226, PSMD10, CCDC85B, H3C8, COMTD1, TRIM23, SNAI3, ATP6V1E1, THAP1, WRAP53, CLCN3, CNDP2, GAB3, PITPNC1, TTLL9, TMEM161B, HNRNPM, YAE1, THBD, ZNHIT1, DDIAS, PSD3, THOC1, MILR1, NUMA1, PNPLA8, ACP6, OSCP1, LNPEP, JADE3, C1RL, RILPL1, SLC19A2, COPS5, PIGS, KANSL2, PGM1, C2orf42, ARL15, TNFRSF13C, ARL6IP1, SMPD4, DDX39B, CD3D, TNRC6B, PLCD1, HELZ2, RUMY3, SPSB3, PPP1R11, IGF2BP3, CCDC13, DGCR6L, PPP3R1, NRP1, ACADS, DGCR6, FTO, ASF1B, SMIM10, NUP155, PRDM10, OVCA2, BTN3A2, FAM53A, SPR, STOX1, INTS14, FAM120AOS, GOLM1, DUSP7, ROCK1, UPB1, GALK2, PIGB, EPM2A, ESCO2, CEP97, MAMSTR, UBA6, FANCD2, ILK, WASHC1, RTL8A, AGPAT3, PPRC1, MRPL3, S100A10, CDC73, RPL18A, BBS1, GTF2IRD1, IL27RA, CTSA, NUDCD2, ARMC9, DMXL2, RNF214, PEX5, IQCK, HMGCL, AXIN1, UBE2E1, CPEB3, TAGLN2, APC, TBCB, NUP210, CCSAP, CDC14B, SARNP, CDS2, SMG7, ZNF182, JKAMP, HYLS1, LMO2, STK32C, SLC18A1, PARL, COX8A, OS9, VPS9D1, ZNF785, TAPT1, LYSET, MUTYH, MRPL22, WDR73, SQLE, AMN1, ACOX3, GSDMD, RIF1, IDH3B, STARD9, DCPH1, RAB8A, PMAIP1, SLC29A3, FAHD2A, MYO1B, TAF1C, FARSA, QSOX1, OSCAR, KIF3B, SMIM7, POP5, ZNF529, PPP1R8, AVPI1, SPACA9, SERF1A, CALR3, F8, FIRRM, NIT2, EME2, ZBTB5, PSMB1, DTYMK, NTN3, BBS9, RIMKLB, TMEM63B, BTBD19, TUBB, OXER1, DCAKD, CMTM4, KCTD20, DYNLT2B, PLEKHJ1, RREB1, RPS3, ERCC8, AIM2, ZNF577, CCL3L3, SUFU, LRP6, SDSL, RUSF1, RAB11B, ITGA2B, TFRC, TRIP4, MAN1C1, RASA4B, PPIL6, TCN2, PLXND1, SMARCC2, FMNL1, CHTOP, GDF15, TTN, TST, WDR11, FAF2, FAU, PEX11B, PGM3, ZNF32, IL31RA, EVI5L, BMP2K, USP15, HMGA1, LRRC42, NR2C2, TMEM45B, PCBP4, ATP10D, SMS, POPDC1, ARHGAP18, IMMP1L, MT1F, SNRNP25, BFSP1, SMYD3, FBN3, LMBR1, LIG1, NCAPH2, TCF24, POMT1, PPAN-P2RY11, NFKBIL1, MORC2, TSSK3, DBI, EFHC2, TAL1, DDB1, RNF215, NXPE3, LRSAM1, CPA6, TTI1, RPL26, SNTB2, NCF2, FAM234A, ZBED5, MIDEAS, C2CD2, ZNF207, DYRK1A, ALG10, CBX4, AKIRIN2, DLGAP1, NUMBL, ZSCAN30, PANX1, PIGF, DSCC1, SELENOT, ISG15, TIGD4, SYTL3, KASH5, SATB2, USP6NL, FPR3, ZNF843, AXL, IGHMBP2, PTPRO, UNC13D, ABHD14A-ACY1, GALM, ABHD17A, MAST3, CLTCL1, CTSH, SHFL, PGAP3, ARL4D, BCL9L, UTP15, ARL3, ATOX1, CNOT10, BZW1, DHX8, MRM2, IL23A, TBC1D15, PPP1R16A, PIK3C2A, CRAT, FAAP100, KRABD4, GGT1, HDAC4, JMJD7, RIGI, KLC2, RALGAPA2, PIAS3, NDUFA5, KPNA4, CASD1, ZSCAN22, TRIM16, TMEM263, TMEM167B, ERF, ANXA8L1, SERPINB8, SLC37A2, HMX3, SLC4A1AP, PRKAB2, PHLDA2, ATP7A, NOL7, MRPS12, RASGRP3, ZNF3, MYO1F, SIAH2, WDR24, RNF5, RIMBP3C, BBC3, ADAT1, SP140L, SUGP2, PRSS57, DBNDD1, ASIC1, CYP19A1, ASGR2, RAD54L, CEP104, BCL7C, NFXL1, DIPK1A, GBA2, GSTA4, NTPCR, XRCC5, MCAM, HMG20A, MED13, F12, DNAAF8, NPL, CD9, SH3KBP1, SNAP23, MTHFSD, PLEKHA1, AARS1, RCSD1, KIAA1191, POLD2, SEMA4A, NUDT15, RNASEH2B, HAUS3, SLC9B1, CDKN3, SERPINH1, GKAP1, PCGF3, ZFP69B, POLR1A, AP4E1, RUNX2, MBD4, BIN1, INTS13, CKS2, KCNE1, CCDC12, CPNE4, ALDH3B1, TCN1, MMP25, SLC17A9, SPART, RBAK-RBAKDN, MAPK6, DERL2, BTF3L4, STXBP5, NTMT1, SMPD3, CENATAC, MATR3, CA8, OLIG1, ZNF689, TRIM35, STX5, PCM1, CHMP2A, VAV2, TIMM13, DNAJC24, RRAS2, PIP4K2B, L3MBTL2, DECR2, LACC1, TMEM126A, TMEM71, TSEN34, VPS29, VPS33A, IFNAR2, HNRNPK, ARAP3, AP4S1, COG6, ADAP1, IRF2BP1, CDCA4, ZNF607, CDHR2, PSMB3, GAS6, HDHD5, MYC, MCM6, NME1-NME2, TIMM23, DAPK3, HSPB6, C6orf132, LRRC34, RPS8, SANBR, IL2RG, BTN2A2, N4BP2L1, SLF2, SNRPA, DPY19L3, ETS1, SLC22A31, CD93, NUP42, RBM14-RBM4, ITPKA, ZNF257, ZNF789, CPOX, SHLD2, ANKRD13B, NDFIP2, NT5C3B, CHPF, ANXA1, TLR9, ZDBF2, KLF2, GLMN, PKD2L2, PALM, COMMD10, TRPT1, ZNF652, TNFAIP1, ZGPAT, LY6E, MICAL3, SFTPD, MMADHC, AMMECR1L, SLC35G2, ENAH, SOCS5, ESYT1, SGTB, NTNG2, SKP1, PGM2L1, CHPF2, C3AR1, RBBP8, NAT14, TIPE2, CNOT2, CCDC93, TTLL1, QDPR, SERF2, CSGALNACT1, EIF3CL, MPP1, CISD2, GALNT4, RNF151, GBE1, RANBP10, ANKHD1-EIF4EBP3, PLAGL2, TRIM65, TFR2, EPDR1, WDR89, PARP3, ATG4D, EXT2, CHML, MCTP2, UQCRC2, IER2, OXA1L, TNS2, STX8, VRK3, TOLLIP, HSCB, ENC1, MXD1, CIB2, DUSP15, SAXO1, EDEM1, PHB1, FAF1, NFKBIE, BRD7, MTHFR, TTC7A, CERT1, BCL2L13, DMWD, IFT74, WDR7, NSA2, MYB, BNC2, ZNF227, RPA1, PILRA, GRHPR, NEK6, TTC3, VCF1, PAGR1, SRPRB, SSBP4, PTK6, CDC42BPA, HECTD2, PFAS, TESK1, LRP2BP, TGIF2-RAB5IF, CYP51A1, ICAM2, ZNF682, ASB6, PACS2, SELENON, AFF1, FCHSD2, NRAS, ZC3H6, S100A6, ATXN10, MTMR9, RSBN1L, GORASP2, SLFN5, CEP192, TMPRSS4, TJP2, NOD2, LOC730098, CCPG1, MSI2, RASD1, RABL2A, ATP8B3, ACACB, SPDYC, MED26, TSGA10, SLC25A26, XYLT1, AKNA, TRAK2, RARS2, TMEM205, CCDC146, MYADM, LY75, CENPC, PGK1, ZNF641, ABHD2, RAB4B, CNPY2, NELFE, ARPC1B, RPL32, GSE1, CDKN1B, AP2M1, SLC2A3, ZNF485, GNAI2, USP19, IRAK3, PTRH1, ARLN, OXLD1, ZNF570, SRM, EAF1, PARP11, ACTR1B, TSPYL2, CCT8, SLC49A3, SFXN4, SLC2A14, TRMT2B
